Gene lists read by software from the paper's tables and supplementary files (Rummagene). Names were converted to human gene symbols, whatever the organism studied; row order is not kept.

Genes (14): ACADL, ACADM, ACADS, CD36, CPT1A, CPT2, ELOVL6, FABP4, FASN, GAPDH, LPL, PLIN1, SLC25A20, SREBF1
Column: mmc1.docx-0-Abbreviations

Genes (12): ACADL, ACADM, ACADS, CD36, CPT1A, CPT2, ELOVL6, FASN, GAPDH, LPL, SLC25A20, SREBF1
Column: mmc1.docx-1-Genes

Paper: PMC13572313
